Paper: PMC7364150
Source: Rummagene, which extracts columns of genes from supplementary tables. Genes are given as human symbols even where the study used another organism, and not in the table's order.

Column: main.nxml--Sr_No
Caption: the COVID-19 pandemic. In this section, the authors proposed the list of barriers in **Table 3**  Proposed Challenges of COVID-19 outbreakC1C2C3C4C5C6C7C8C9C10C11C12
Genes (8): C12orf57 C2 C3 C4A C5 C6 C7 C9
